Paper: PMC10721711
Gene lists read by software from the paper's tables and supplementary files (Rummagene). Names were converted to human gene symbols, whatever the organism studied; row order is not kept.

Column: 12265_2023_10411_MOESM1_ESM.xlsx-Table_S1_Gene_list-Supplementary_Table_S1_Cardiomyopathy_gene_list_n_78
Caption: manually curated based on published evidence and representation on commercial gene panels (Supplementary Table **S1**)  Supplementary file1 (XLSX 119 KB)
Genes (77): ABCC9 ACTA1 ACTC1 ACTN2 ANKRD1 APOA1 BAG3 BRAF CALR3 CASQ2 CAV3 CBL CRYAB CSRP3 CTNNA3 DES DSC2 DSG2 DSP DTNA EYA4 FLNC HCN4 HRAS ILK JPH2 JUP KRAS LAMA4 LDB3 LMNA MAP2K1 MAP2K2 MYBPC3 MYH6 MYH7 MYL2 MYL3 MYLK2 MYOM1 MYOT MYOZ2 MYPN NEBL NEXN NF1 NRAS OBSCN PDLIM3 PKP2 PLN PRDM16 PRKAG2 PSEN1 PSEN2 PTPN11 RAF1 RBM20 RIT1 RRAS RYR2 SCN5A SGCD SHOC2 SOS1 TCAP TGFB3 TMEM43 TMPO TNNC1 TNNI3 TNNT2 TPM1 TTN TTR VCL VCP

Column: 12265_2023_10411_MOESM1_ESM.xlsx-Table_S2_All_variants-Supplementary_Table_S2_All_variants
Caption: manually curated based on published evidence and representation on commercial gene panels (Supplementary Table **S1**)  Supplementary file1 (XLSX 119 KB)
Genes (71): ABCC9 ACTA1 ACTC1 ACTN2 ALPK3 APOA1 BAG3 BRAF CALR3 CASQ2 CBL CRYAB CSRP3 CTNNA3 DES DSC2 DSG2 DSP DTNA EYA4 FLNC HCN4 HRAS ILK JPH2 JUP KRAS LAMA4 LDB3 LMNA MAP2K1 MAP2K2 MYBPC3 MYH6 MYH7 MYL2 MYL3 MYLK2 MYOM1 MYOT MYOZ2 MYPN NEBL NEXN NF1 NRAS OBSCN PDLIM3 PKP2 PLN PRDM16 PRKAG2 PSEN2 PTPN11 RAF1 RBM20 RIT1 RRAS RYR2 SCN5A SGCD SHOC2 SOS1 TGFB3 TMEM43 TMPO TNNI3 TNNT2 TPM1 TTN VCL

Column: 12265_2023_10411_MOESM1_ESM.xlsx-Table_S3_Age_differences-Supplementary_Table_S2_Variant_burden_in_cardiomyopathy_genes_stratified_by_age_limited_to_genes_with_at_least_5_variants
Caption: manually curated based on published evidence and representation on commercial gene panels (Supplementary Table **S1**)  Supplementary file1 (XLSX 119 KB)
Genes (38): ACTC1 ACTN2 ALPK3 BAG3 CBL CSRP3 CTNNA3 DES DSC2 DSG2 DSP FLNC HCN4 JPH2 JUP LAMA4 LDB3 LMNA MYBPC3 MYH6 MYH7 MYL3 MYOM1 MYPN NEBL NF1 OBSCN PKP2 PRDM16 RAF1 RBM20 RYR2 SCN5A TMEM43 TNNI3 TNNT2 TTN VCL

Column: 12265_2023_10411_MOESM1_ESM.xlsx-Table_S7_Sex_differences-Supplementary_Table_S7_Variant_burden_in_cardiomyopathy_genes_stratified_by_sex_limited_to_genes_with_at_least_5_variants
Caption: manually curated based on published evidence and representation on commercial gene panels (Supplementary Table **S1**)  Supplementary file1 (XLSX 119 KB)
Genes (36): ACTC1 ACTN2 ALPK3 BAG3 CBL CSRP3 CTNNA3 DES DSC2 DSG2 DSP FLNC HCN4 JUP LAMA4 LDB3 LMNA MYBPC3 MYH6 MYH7 MYOM1 MYPN NEBL NF1 OBSCN PKP2 PRDM16 RAF1 RBM20 RYR2 SCN5A TMEM43 TNNI3 TNNT2 TTN VCL
